Paper: PMC13527562
Gene lists read by software from the paper's tables and supplementary files (Rummagene). Names were converted to human gene symbols, whatever the organism studied; row order is not kept.

Column: j_biol-2025-1348_suppl_002.xlsx-GeneCards-SearchResults-Gene_Symbol
Genes (1884): PXN, LOC124904930, NCSTN, PDC, ARG1, LTF, PRKCD, MAF, PPP1CB, SLC15A2, IL1B, BANK1, TRAF3, CFI, SERPINB2, SLC9B1, IL33R, AHI1, ST8SIA2, MTHFD1, USB1, SOCS1, IL31, ENPP3, KCNN4, STX1A, IL33, C3AR1, BACH2, AANAT, NRM, HTR2C, RAC2, SAMD9L, SETDB2-PHF11, RNF39, RARA, RNASE2, ARSB, SH2B3, CYP24A1, TBXA2R, BDKRB2, CD80, GPN1, RSPH1, CD79A, PTH, CDHR3, FLG2, OCA2, CXADR, PFKFB3, STAT2, NMNAT1, FBN1, FANCC, RBCK1, PIGO, CCN2, NMUR1, IGF1, FKBPL, NOS1, PSEN2, POLE2, PSMB9, CD14, SH2B1, ATP12A, GRID2, SLC39A8, DEFB4A, CD160, ADO, MLN, ATG9B, CCL17, GBA1, OGFOD2, STAT3, PSMB8, SERPINE1, NOX1, HMGB1, FOXE3, CCDC40, CDSN, ZNF507, MTOR, UPK2, STX11, KLF4, TCF3, TET2, HSD11B1, CBL, OVOL1, TLR2, ATP4A, ABCF1, SLC22A7, TUB, CD68, IL37, CCL8, CSF2RB, OR8K3, OTX2, SLC26A4, ADAR, TNS1, TMEM232, NEK10, MC1R, CDH5, SLC68A1, CXCR5, CCR9, TRPV4, MUC1, EEF1A1, ERCC6L2, CACFD1, CCDC39, NOD2, KLK6, NMU, TSLP, JUN, PRF1, PNPLA6, ESR2, IL17RB, LOC105375116, PYGB, ERBB2, USP25, S100A9, SLC26A9, SERPING1, CLC, RETN, AQP2, MLH1, LORICRIN, TNFAIP8, SRC, CD300A, GNB2, LILRB3, NAGLU, TLR8, DYNC2I1, PNMT, PTGS1, IL3, MPO, KCNK2, EMSY, PHLDB1, CTLA4, ESRRA, FADS1, MOGS, PLEK2, CAMP, JAK2, RAB27A, NCF1, BGLAP, TNFSF18, DHX15, CENATAC, COX11, ACTR1A, MCC, SUPT7L, BRAF, FCN2, LOC102723407, PRKD1, DMBT1, TNFRSF14, GPT, SFTPC, AAGAB, NSUN2, SMAD4, LCN1, RFXAP, CXCL13, AXL, MAPK8, UCKL1, KRT12, SAG, CIROZ, CALM3, RPE65, ADA, CR2, ENTPD1, FAM216A, CHRNA1, XDH, MIER1, PTGDR, CD81, H2AX, HTR6, F2RL2, HLA-B, S100A7, SLC26A5, CSF1, FAM81B, ORMDL3, BMAL1, SKIC2, POU2F1, MSH2, PLCG2, TMPRSS2, CRHR1, IL7, IFNA2, UNC93B1, DEDD, SLC9A3, SMAD3, F11R, TNFSF4, CHRM2, CFB, SMAD2, SLC25A46, BTK, DNAJC21, MAP3K11, CFAP300, CDK2AP1, CD93, FERMT3, IL2RG, TTC7A, IL12RB2, ZPBP, GINS1, MDH2, SCNN1A, SOX11, PRDM16, SENP3, CNTF, MPST, RCBTB1, PGM1, SPRR1B, TRAF3IP2, PKN3, NFKBIA, TNPO1, IL3RA, EYA2, RMDN3, CFP, LY6G6C, CX3CL1, C5, WAS, CD70, SLC35D1, CXCR2, SLC26A2, MPP2, APOB, STK4, SFTPA1, PSENEN, MMP12, FBLN5, DNAH1, YAP1, AGPAT1, IFIH1, ARRB1, NOP10, CST3, IL21R, ABCA1, KCNE4, MICA, NR1H2, JAK1, PTGS2, FOXP3, BMP2, UGT1A3, NTRK3, PIP5K1A, IQGAP1, ADCY10, POLR3B, CAT, ID2, CYP2D6, CD1B, CYP2C19, TNFRSF4, RCSD1, LACTB, MCCD1, CYP2C9, PRXL2B, LTB4R2, LTA4H, NR4A2, EZH2, CASP3, CXCL1, S100A8, ZNF774, FADS2, B4GALT3, SAMHD1, PIGX, PRR5L, PTX3, ADA2, RIGI, CX3CR1, MRE11, CASP8, CCL14, SERPINC1, SKI, PRMT1, KLRB1, PDGFRA, AGXT, BTN3A1, ZNF687, SPTBN2, KLK11, NFIA, ADAMTS4, ATG5, VPS11, CRTC3, SLC6A4, AMFR, CCR2, F2R, PRPF6, BRCA1, LALBA, KRT15, HDAC11, IFNGR1, PDE6B, ISG15, CALCA, DICER1, EPG5, LGALS3, CLEC4F, IL21, EDNRA, PRG2, EFL1, TIMP2, AR, ITGB1, ZBTB24, IL13RA1, TESPA1, CD207, FCGR2B, CCDC22, ALOX5, NEU1, PIGA, RORA, MAPK1, ENTPD6, CSTA, ANKRD26, ABHD12, CHGA, CPN1, VIPR2, HRH4, CLCN7, ANAPC1, PPIG, GPANK1, SHH, OCLN, KNG1, FCER1A, BMP6, IGF1R, STAT5B, PAX6, RBFOX1, GFI1, ZBTB10, NINL, IL24, PLA2G4A, HMOX2, CCR1, ZCCHC10, SESN3, NOTCH2, COPS7A, ICOS, ITPKB, RELCH, TRIOBP, CD69, CCR8, HNF1A, CXCL2, RPS25, IL26, CD164, DNAH3, SART1, CTBP2, ODAD2, TCF19, WDR36, BCL2L12, SEMA3A, AIRE, PCYT1A, BTN3A3, GLA, NRBP1, VIP, DNAL1, PHF1, ITGA4, NEK9, JAZF1, TOB2, TBX5, BDH1, FAM20C, NOS3, MAP2K5, DPM1, TTN, GNE, MKI67, TIMP1, ATP7A, DNAH12, XCR1, CLUH, AKR1E2, ASCL2, DPP4, BCL6, THBD, CCL4, EPHB2, LSM2, FASLG, NKX2-1, DDX31, VTI1B, CASC3, DHX16, TRPC6, PPARG, ITCH, SIK3, VKORC1, CSN3, IGLL1, BCL10, PPARA, BATF3, POU2AF1, FCRL3, EGFR, MAOA, IRS2, CFL1, ATXN2, PTCH1, GSN, PMS2, ATF6, ARHGAP27, SKOR1, FOXO3, HNMT, CTSK, IGK, SDHB, CLDN7, RNF2, SCN4A, MAGT1, RETREG1, OSTF1, TRNT1, CCL5, FERD3L, RASA2, SPINK5, IL13, RHO, SBDS, CASP10, MMP2, CYSLTR2, LAMA3, NLRP1, SLC46A1, TMEM45A, ATP5MG, ALPL, CFAP126, IKBKE, TREX1, CD1D, KITLG, CLCN3, DUSP12, NRROS, AFF4, NR3C1, PARN, TPI1, STK36, NKAIN3, ITK, COL3A1, IFNG, LAT, WDR46, SGCE, AICDA, GPR183, ITGB3, CCL2, AKR1B1, NOX4, CDH1, KCNH2, ARHGAP15, WDR44, BTN3A2, FLI1, HELLS, TNFSF11, TREH, PLCE1, CFAP74, CELA2A, COG2, CRP, ALG1, LSM4, LGALS9, PMM2, GLCCI1, CLN3, NFKB1, CD244, DOCK2, AK2, MAT2A, GSTP1, CHIT1, MTHFR, ITGAV, ALB, DNAAF1, CARD11, ALG3, TNC, PTPRK, NFKBIL1, P2RX7, HRH2, DRD1, EPS15, NEK6, CXCL6, BUD13, TNF, C3, BCLAF1, ABCB9, CCL3, SLC29A3, ELANE, PTGER4, NR2C1, PF4, PRTN3, INS, RGS14, SLC9A7, PTAFR, DDAH2, HLA-DRA, IL1A, EFEMP2, NPPA, POU5F1, EREG, DUOX1, CD40LG, ANO1, XPNPEP3, CLEC16A, IL1R1, APOA5, PTPN12, HRH1, LEP, ZMPSTE24, GZMK, IFNB1, ZMYND10, DSG1, ACHE, HDC, SEMA6A, TLR4, VIPR1, GPR18, IVL, RUNX3, ROBO4, ADAD1, PTHLH, RGS19, DEFA1, TGFBR2, PDCL, RPGRIP1L, FCGR3A, TGFB2, PDE5A, CHRM3, INSR, MANBA, SLC35C1, PON1, DOP1A, PXT1, SMARCAL1, ZNF776, TNXB, MUC7, MUS81, LGALS7, SLC6A14, CSK, CEACAM3, KLF5, NME8, LOC124903162, SYCP2L, PCSK7, RSPH4A, MINDY3, SOX18, ODF2, PTPRC, PPP1R10, LYST, RHOH, MET, DEFB104A, CDC23, OIP5, TAFA4, KRT74, ITGB7, OLIG3, OFD1, RFXANK, KDR, IRF4, MEIKIN, HLA-DQA2, HAX1, OSM, NPHS2, DRD2, CAMK4, ZPBP2, HTR2A, GNA13, PHETA1, WT1, PLAU, SERPINA6, FTO, SLAMF1, PXYLP1, CEP164, INPP5D, PIK3CD, TFRC, CD63, VCAM1, FPR2, DCTN4, ITSN2, CDX1, EDIL3, ICAM1, IL15, LRRC43, C4A, PLA2G7, GJA1, KLK7, BOC, HFE, PGD, THEM4, B3GAT1, CDKN2B, MAPKAPK2, RXRB, UGT2B15, PSORS1C1, CTRL, CARD6, DEXI, H2BC4, BIRC5, CFAP298, EPX, POLD3, WIPF1, CD3E, CALML6, DNAH5, CARD9, RAD50, DNMT3B, IL1RAPL2, HLA-DQB1, HLA-DQB3, ADRA2C, IL13RA2, HIF1A, PRPF8, STUM, LTA, GAPDH, DAXX, ALDH2, PPP2R3C, CYP2B6, SPEF2, CCL7, TTC6, TCF7, CST1, ADAM8, SDHC, CRH, CD59, GPATCH1, SPAG1, B3GALT4, A2M, SLC6A3, DAG1, CD44, TSHZ2, SLC22A24, LRRC32, FBXO45, H4C3, ANKRD46, TACR1, PMP22, TRPM8, GAL3ST2, SLAMF8, SPP1, SLC9A6, POLE, PTGES, GSDMB, D2HGDH, SETDB2, STX18, ENO2, PEPD, LIG4, ALG13, FTH1, NDFIP1, IRAK4, BCL9L, ZCCHC2, HLA-DPA1, CCHCR1, NPHS1, TCN2, CALML5, CSF2RA, BMPR1A, PHF19, RNF31, C1QC, ARRB2, LOC124900165, CASP9, ESRRG, PARP1, KCNJ11, CLK3, ITGAL, TCHHL1, ZPR1, IL18RAP, RCOR1, NGRN, PIK3CG, TBX1, IFNA1, MFAP5, ZRANB3, TGIF1, ANXA5, FGFR1, IL23R, RSPH9, SYK, NCF4, CFH, RTP3, VAV3, VEGFA, ZNF512, CD28, WDR1, SMPD1, DNAJB13, ALG6, CBS, SULT2A1, DNAH8, ERCC1, RAPGEFL1, GIMAP5, SERPINB1, LDHA, TMOD4, POLI, CALML4, NTRK1, MYDGF, MUC22, CTSG, ADORA3, CCL27, SPRY4, CALCRL, PMP2, TGFBR3, GHRL, HSD11B2, PI3, INPP4A, AGT, RNASEH2C, FNIP1, ETS1, FCER1G, LPIN2, DNAAF5, APOA4, SERPINB10, SIGLEC8, LRG1, ZNF217, NLRP3, TAP1, CEP89, OTULIN, SPPL3, MID1, SMAD7, BCL2A1, MEX3B, C4B, PDCD1, OAZ3, ZNF322, TAS2R14, ABCA12, PRIM1, DGKE, LY6G5B, NOTCH4, MMP1, PDCD1LG2, SLC2A4RG, IL9, TACR2, MAPK3, MRPL58, C6orf47, CDCA7, CXCR3, CCL25, CORO1A, SERPINA3, IRF1, TAC1, IL7R, STXBP2, SMAD6, GATA3, MYD88, GLI2, HSPE1-MOB4, UCN, ACD, ERBB3, TGFBR1, FCRL5, TPO, HAVCR2, PTGDS, MME, MS4A1, IL32, LMLN, SOX2, SLC25A36, ELN, GSDMA, DLC1, HYDIN, ADCY1, ICOSLG, MAPK14, FOXO1, AQP10, IL25, XBP1, HDAC4, VDAC1, CLEC7A, IL18R1, TSEN15, UBXN7, BRD2, RPSA, PTEN, IL1R2, NHERF1, CD1C, TPMT, HLA-DQA1, ODAD3, MMP7, GSTT1, MOB4, NOS2, AQP1, DAW1, PLB1, NIPSNAP3B, NOD1, IGF2, FGF8, SLCO1B1, DNAAF3, FGL2, PEDS1, TTC38, DHODH, NDUFS2, CIP2A, CYP3A4, STAT6, DCAF1, PFN4, NPSR1, NANS, TYK2, S100A4, CD1E, PRM2, IDO1, IKBKB, ADNP, HLA-DMA, STIM1, NFATC2, SIGLEC9, RBX1, BCL2, GSK3B, PITX2, TXK, CARMIL2, ST14, LINGO4, STX3, CTC1, ZAP70, KLK14, CACNA1B, FOXJ1, ST6GAL1, KCNV2, IL17RA, ODAD1, MDN1, APOA1, NUB1, RAF1, IL17C, MBP, PLAUR, LOC124903828, BCR, C1QA, PLCL1, MUC5AC, ESR1, TTC12, CRISP3, IL4R, BCL2L1, KRTAP3-2, DEF8, LGALS4, MUC2, IL6ST, DIDO1, SERPINA1, TH, HP, GCLC, KIT, CCL13, PRDX6, PAPPA, GGT1, CMKLR1, EP300, CHI3L1, IL11, S100A12, SFRP5, AQP3, LCN2, FLG, DEFB103B, NRL, NAB2, CHAT, TBX21, TGFB3, FCGR2C, LMNA, SYNGAP1, VDR, COL15A1, CCL21, SI, TREM1, CXCR4, TRAF6, AKT1, IPO8, ODC1, LTBP1, ZNF652, HSD17B4, CALML3, LTB4R, CDK1, RING1, ADAM12, GNLY, CYP27B1, SIRT2, HLA-DPB1, PSORS1C2, DNAAF6, TMC8, IRX3, IL5RA, TSC1, GM2A, IL6R, STING1, TEF, IL36RN, MYLK, LILRA2, ABCA4, TLR1, IL17D, CXCL10, GHITM, NCF2, PHF11, RAG1, EYS, TNFAIP3, SMTNL2, MMP8, TIMD4, OXER1, DNAAF11, TGM1, RABEP2, GSTM3, MVK, TIRAP, SH2D1A, TP63, MTRFR, CCL20, SVIP, CCR7, H2BC5, CLPB, GVQW3, RPGR, CSF2, ABT1, PPBP, NBN, CSDC2, ADAM17, MECP2, ANXA1, IFNL1, IFNAR2, REL, MUC5B, TNP1, PSIP1, GNAI1, CD3D, EPO, CATSPER1, GSTM1, ENO1, TLR6, HTR2B, TCHH, BCL11B, HLA-DRB4, CEP120, ADM, DNAH11, SDAD1, TINF2, PLA2G6, PMCH, OBP2B, RASGRP1, HLA-C, PTPN22, MTNR1A, RNASE3, TFPI, MYB, CCNO, FANCD2, C2, CD19, HLA-G, CAP1, SENP5, TPSAB1, RPP25, APOA2, ETV6, EPCAM, ALK, PGR, TOMM40L, TAPBP, IL2, HRNR, CXCL5, TMC6, IL17A, DOLK, BLNK, PRL, AGER, TMEM38B, SOCS5, MRTFA, DRC1, ARPC1B, VPS13B, CFTR, KCNA3, KLK3, TNFRSF13B, MYH14, TIPIN, TNFRSF18, KCNA1, ZNF365, JMJD1C, KIF17, IL36G, ALOX5AP, LCK, CD3G, ERBB4, SNAP47, MSH5, CLEC4A, FN1, PBX2, CD2, CD86, PPP1R3F, TUSC1, UGT1A1, CCL11, NSMCE3, SAA2, GIMAP2, NTRK2, FOSL2, SFTPB, ASAP1, CYP2R1, C1S, NFE2L2, PVALB, IKZF1, DMXL1, ATG4B, PKM, TMPO, G6PC3, DNAAF2, HLA-DRB5, OMP, SLC22A5, HLA-A, THEMIS, MSX1, KIF3A, FCGR2A, SLC18A3, IL19, STARD6, FCAR, CDKN1A, PPT2, EBAG9, GIMAP6, DLG1, ESRRB, HMGB2, SIN3A, CP, FOXN1, SST, SPPL2A, F2RL1, RNASEH2B, GSAP, FHDC1, LTC4S, TRPV1, TLR10, RABIF, UGT1A8, SMARCD2, KRT222, CCL23, HBEGF, RNASEH2A, CCR6, HLA-DOB, THAP4, XKR6, GIMAP7, CREB1, SLC11A1, KLRK1, TRPC1, EDN3, ADRB2, MS4A2, MBTPS1, TYRO3, PTPRJ, SOCS3, CDKN2A, BLM, RPL11, DPEP1, BPIFA1, BDNF, EBI3, IQCH, CYP3A5, ATF6B, HLA-DRB1, LGALS13, HAVCR1, CXCL8, ADIPOR1, LMNB1, IL22, KRT3, RHOA, COPA, COLEC11, TNFRSF1A, CMA1, USH2A, PHB1, TBXT, EGFL8, CEACAM6, ZNF671, CD200R1L, ACE, AGFG1, USH1C, STK11, ADIPOQ, CSF3, ITGB8, PRKDC, FAM177A1, CD79B, IL17F, SCAMP5, ITPKA, FAS, HPGDS, TRPA1, CFAP221, SCGB1A1, E2F6, SCG2, WNT2B, ZMYND11, PFN1, TNFSF13B, RPS26, TNFRSF8, DLL4, ABCG2, HYOU1, C8orf34, BDKRB1, RTF1, ICE2, XIAP, TLR7, DPP10, PGK2, C5AR1, SELP, EXTL3, UBE2Q1, IFNLR1, PDE4B, CXCL12, CLCA1, SLC22A2, SAMD9, AQP5, CFAP410, DNMT1, NHP2, FCER2, MICB, CD46, RORC, TET1, IL1RN, ACTA2, SCGB3A2, IL4, CHRDL2, VPS45, NEGR1, DNAI2, LITAF, ABL2, SLPI, SIK2, MAP2K2, PSTPIP1, CLU, IL31RA, PSAP, CCR4, CD34, ZFP64, HLA-DMB, MUCL1, RTEL1, PLA2G5, SLC22A8, LAMTOR2, CLIC4, ABO, HRAS, RYBP, FGF2, CRLF2, EDN1, MEGF11, MDM2, CXCL9, TG, GDF5, CCL24, AOC1, PFN3, EGR2, CASR, TULP1, PAK2, ADAM33, SCGB2A2, MAG, MGAM, CXCR1, BTG4, PGM3, TPT1, STAT5A, CSF3R, COL21A1, WDR43, SLC7A10, TJP1, PLEK, CCDC91, IKZF3, TRIM8, ACE2, CYBB, SPSB1, CYP1A1, NGFR, H1-6, RFX5, ACP5, APP, IL10RA, ZFYVE26, TNFRSF11A, MIF, CLDN1, BNC2, GP2, IRS1, SERPIND1, NUDT10, MAP2K1, RNF168, ALG9, PTPN11, GJA10, TTC33, GPA33, LMAN2, SERPINF1, S100B, PTGER2, MDC1, PPCDC, CD274, RELA, TNFRSF10A, KRT1, CNR2, TWIST1, CDH26, WIPF2, PIGM, RERE, CD5, DCLRE1C, LAYN, CXCL11, ALG12, ATM, TAFA2, GLB1, DUSP1, GIMAP4, SUOX, SUFU, IGSF3, SLC18A2, GLI3, C1QB, MSN, ZDHHC12, IL10RB, ZWILCH, STAT1, AHR, CD52, KIFC1, TIMELESS, RAG2, CLCA4, GRP, PRKCA, CD27, FLCN, MRPL4, SLC2A10, CD163, CYBA, ADH1B, ASIC3, ADAM10, GUSB, RUNX1, RMI2, KAT5, DCLRE1B, CCL22, CSNK2B, POSTN, CATSPER2, PTGER3, ZMYND8, IRF2BP2, APEX1, PIK3R1, LGALS1, POMGNT1, COX5A, ABL1, CD48, CTSC, DOCK8, FGF20, KRAS, AP3B1, EDA, G6PD, MMP9, CHD7, CLDN2, PTGDR2, LRRC56, HMGN4, CROCC, BLTP1, IL17RC, RECQL4, TSSK1B, NFKB2, RAP1GDS1, SRP72, IL1RAPL1, ACTB, SELE, LRBA, DKC1, PARK7, SFTPD, BTN2A2, GPSM3, IFT46, GATA2, IL12RB1, PLAT, TMEM79, PIAS1, CISH, SPDEF, RBM17, TLR3, TNFRSF10D, WNT5A, CD6, SOD1, SULT1A1, DDX6, MYO5A, SMARCE1, CD1A, RAD51B, MAN2C1, NRAS, ARHGEF16, SERPINB3, CD22, SAPCD1, DHRS7, MRGPRX1, HRH3, KRT18, BTN2A1, SLC37A4, DPY19L3, FBN2, GAS2L2, AKR1C2, VCL, NRP1, NOTCH1, NFATC1, NGF, FOXR1, SIRT1, HSPG2, DYRK4, MITF, SIGLEC1, BLVRB, LOC124901069, FCGR3B, RGL2, NLRP7, MPI, KMT2A, TNFRSF6B, ADGRV1, GFRA3, PPM1A, UNG, LIME1, NELFE, SLC22A4, HDAC6, TSC22D3, CEP57, LPO, CIITA, MRC1, CBLN1, TNFSF10, NLRC4, PEBP1, CD300C, ZBTB38, TGM3, CARD14, FAM76B, PIP, SPRR2A, DSC1, CCL18, TERT, DEFB1, SGK1, NLRP12, COX4I2, INSL6, PROK2, FABP5, IL12B, MCIDAS, FCGR1A, F2RL3, MASP1, POLR1F, SCGB2A1, ZNF341, ABCB1, SELL, TMEM108, PNP, TFF3, UBE2I, LOC105375112, IKBKG, ELP1, CD55, NPY, SP110, SCNN1B, OXA1L, NDUFAF1, CETP, PDE4D, DNAH9, CCL1, HLA-DQB2, SIRT6, IL6, MBL2, CDC42, KLF6, PDE4A, KCNQ1, IL2RA, IL16, CA2, TM9SF2, GSTT2B, DNAAF4, JAGN1, HSP90AB1, SURF6, RSPH3, CHRNA7, KLK5, ARHGEF6, SPINK9, CIMIP4, IL10, CD4, JAK3, HGF, TREM2, NANP, RALGAPA1, MTX3, CD40, CCR3, SPI1, CD247, DIP2C, SLC25A33, PRPF3, UNC13D, TGFB1, NTF3, PTGES3, MYC, SFTPA2, SFTA2, WRAP53, HMGCR, ACKR3, PLA2G2A, GJB2, NTF4, ADRA1A, MEFV, CCL26, LOX, ITGAM, DDX39B, BLK, CSN1S1, CFD, HSPA4, NAT2, RANBP6, MUTYH, MMEL1, DNAI1, ASNS, FYRD1, KLF12, EPRS1, TSPAN7, ABCB7, TMEM165, MATN2, OXGR1, LEPR, CDK2, ITGB2, ALG11, TRMT10C, TUG1, BSND, IL27, ECM1, XCL1, HOATZ, PSMA6, CTNNB1, FADD, SLC27A1, CCR5, ADRA1B, LOC124902436, BAK1, OR4D10, IL2RB, VPS52, EGF, CYSLTR1, GABRG2, ODAD4, CHIA, AP5B1, MAP3K14, IL18, FAM167A, GIMAP1, AZU1, CEBPE, PPP2R1B, ORAI1, GYPC, TPR, SETDB1, MAOB, MALT1, KIF1A, IRF8, CD8A, DCAF5, CCNA2, HLA-DOA, ICAM2, TLR9, ZFP36L1, NR3C2, SLC45A1, IFNGR2, PRMT2IP, PITPNM2, SQSTM1, TNFSF14, NME5, IL15RA, INF2, IL5, BRCA2, USP18, MUC4, EGR1, SCNN1G, SCP2, IL22RA1, TP53, HSP90AA1, NHEJ1, CAPN14, SLC7A7, CTPS1, UNC119, MPZ, H1-3, HMOX1, IL12A, SIM2, LPP, CEP19, IL23A, FIP1L1, ALOX15, CEBPA, SLC27A4, MFAP2, ADRA1D, CACNA1F, GZMB, IRF3, TEK, TF, P2RY12, POMC, IFT172, HSPA8, FAM114A1, CREG1, ASXL1, TAP2

Column: j_biol-2025-1348_suppl_003.xlsx-Sheet1-Unnamed_1
Genes (96): MDM2, MAOA, HCRTR2, ACVR1B, BRD2, NQO2, MMP1, KDR, NOS2, KIT, DYRK1A, AHR, CSF1R, CA1, IKBKB, PDE4C, CYP17A1, KCNH2, PTK2, SRC, TACR1, MAP2K1, PDE2A, PRKCA, CNR2, MTOR, BRPF1, MYLK, TGFBR1, CYP2C9, BDKRB2, TNFRSF1A, PTGS2, P2RX7, TUBB1, NOS3, ERBB2, MAPK10, CECR2, TRPV1, CA9, PDE7A, MAOB, PDE4B, PDE3B, BRD3, EGFR, THRB, NR1I3, BAZ2A, NPBWR1, MET, GRM5, MAPKAPK2, MMP13, GSK3B, ALOX5, PDE3A, PDE4A, ABL1, CFD, MMP8, BACE1, ATR, PRKCQ, NTRK1, CNR1, HSP90AB1, PRKCD, KCNA3, CLK4, CA12, BAZ2B, PIP4K2C, BACE2, ERBB4, HCRTR1, SLC16A1, MAPK14, ADORA2A, NOS1, TLR4, FLT3, CA14, CA2, PDE4D, PIK3CA, F10, NAMPT, CRHR1, P2RX3, PDE10A, CYP11B1, FLT1, BRD4, CYP11B2

Column: j_biol-2025-1348_suppl_004.xlsx-Sheet1-TLR4
Genes (47): P2RX7, GSK3B, PDE4B, MET, TRPV1, TGFBR1, HSP90AB1, NOS1, TNFRSF1A, ERBB2, PDE4D, MTOR, SRC, PDE4A, KDR, IKBKB, ERBB4, ALOX5, PTGS2, MAP2K1, CA2, MYLK, MMP8, MAPKAPK2, CNR2, PRKCA, MAOA, AHR, NTRK1, NOS3, PRKCD, KIT, MAPK14, BDKRB2, MDM2, MAOB, BRD2, CRHR1, NOS2, TACR1, KCNH2, CFD, KCNA3, MMP1, ABL1, EGFR, CYP2C9
